Paper: PMC10972488
Source: Rummagene, which extracts columns of genes from supplementary tables. Genes are given as human symbols even where the study used another organism, and not in the table's order.

Column: medicina-60-00353.nxml-Table_4-Unnamed_0; medicina-60-00353.nxml-Table_8-Unnamed_0
Genes (10): CCL2, IL18, IL6, IL5, IL10, IL15, CXCL10, FGF2, CXCL9, IL9

Column: medicina-60-00353.nxml-Table_5-Unnamed_0; medicina-60-00353.nxml-Table_6-Unnamed_0; medicina-60-00353.nxml-Table_7-Unnamed_0
Genes (11): CCL2, FGF2, TNF, IL5, CXCL10, IL18, IL15, CXCL9, IL9, IL10, IL6
